Paper: PMC12517360
Gene lists read by software from the paper's tables and supplementary files (Rummagene). Names were converted to human gene symbols, whatever the organism studied; row order is not kept.

Column: iovs-66-13-11_s002.xlsx-Table_S1-Marker_genes_for_each_cluster_of_human_cornea_in_integrated_data
Genes (152): ADIRF, AKR1C1, AKR1C2, ALCAM, ANKRD44, ANXA5, APOBEC3A, APOD, B2M, C3, CA12, CA3, CAMK2N1, CCDC144A, CCK, CCL2, CCL20, CCL3, CCL3L1, CCL4, CCL4L2, CCN1, CCN2, CD163, CD24, CD74, CLDN1, CLDN4, CLDN7, CLU, COL4A3, COL4A4, COL6A2, COL8A1, CRYBG1, CSF2RA, CST3, CTSV, CXCL1, CXCL2, CXCL3, CXCL5, CXCL8, CXCR4, CYBA, DCDC1, DCN, DENND2C, DSC2, DSG1, DSP, ELF3, EMP1, EREG, EZR, FCER1G, FGF2, FGFR3, FTL, G0S2, GADD45A, GAPDH, GPRC5A, HERPUD1, HLA-DPA1, HLA-DPB1, HLA-DQA1, HLA-DQB1, HLA-DRA, HLA-DRB1, HMOX1, HSP90B1, HSPA1A, HSPA5, ID3, IGFBP2, IGFBP4, IGFBP6, IL1B, ITGBL1, KISS1, KLF5, KRT12, KRT14, KRT3, KRT5, KRT6A, LCNL1, LGALS1, LUM, LYPD3, MAL2, MANF, MGP, MMP1, MMP10, MMP3, MS4A6A, MS4A7, MSMP, MT-CO2, MT-ND1, MT-ND2, MT-ND3, MT2A, MUC16, MYOC, NHERF2, NNMT, ODC1, PAX6, PDGFRB, PERP, PITX2, PTGDS, PTPRC, RARRES1, RGS1, RGS5, RHOBTB3, RNASET2, S100A14, S100A2, SAA1, SACK1A, SAMSN1, SCD, SCEL, SDF2L1, SELENOM, SERPINE2, SFN, SLC11A1, SLC3A2, SLC4A11, SLC4A4, SOD2, SOD3, SPP1, SRGN, STC1, SYT8, TACSTD2, TCF4, TFAP2B, TGFBI, THBS1, TIMP1, TM4SF1, TNFRSF11B, USP53, VIM

Column: iovs-66-13-11_s008.xlsx-Sheet1-Marker_genes_for_each_cluster_of_human_stromal_keratocytes_in_scRNA-seq_data
Genes (1545): A1BG, AAK1, AAMP, AARS1, ABCA5, ABHD2, ABI3BP, ABL2, ACADM, ACADVL, ACAP2, ACBD3, ACSL3, ACTB, ACTG1, ACTN1, ACTR10, ADAR, ADIRF, ADM, ADRM1, AEBP1, AHNAK, AIDA, AIMP1, AK2, AKAP17A, AKNA, AKR1B1, AKR1B10, AKR1C1, AKR1C2, AKR1C3, ALCAM, ALDH1L2, ALDH3A1, ALDH3A2, ALDH6A1, ALG2, ALG5, ALYREF, AMIGO2, AMOTL2, ANAPC11, ANAPC13, ANAPC16, ANG, ANGPTL4, ANGPTL7, ANKH, ANKRD11, ANP32B, ANPEP, ANXA11, ANXA2, ANXA7, AOPEP, AP2S1, AP3D1, AP3S1, APEX1, APH1A, APLP2, APOD, APRT, APTX, AQP1, ARCN1, ARF1, ARF4, ARFGAP3, ARFIP2, ARFRP1, ARHGEF2, ARID5B, ARIH2, ARL1, ARL5B, ARL6IP1, ARL6IP5, ARL8B, ARMC1, ARMCX1, ARMCX2, ARMCX3, ARPC1B, ARRDC3, ASAH1, ASIP, ASNS, ATAD3A, ATF2, ATF3, ATF6, ATG101, ATG13, ATG3, ATL3, ATM, ATP10D, ATP1B3, ATP2A2, ATP2B1, ATP5F1E, ATP5IF1, ATP5MF, ATP5MG, ATP5PF, ATP6AP2, ATP6V0B, ATP6V0E1, AXL, AZI2, B2M, B4GALT4, B4GALT5, B4GALT7, BACE2, BAD, BAG5, BASP1, BCAS2, BCL2L11, BCLAF1, BDKRB1, BET1, BET1L, BEX2, BEX4, BGN, BIN1, BIRC2, BIRC3, BLOC1S1, BLOC1S6, BLTP3B, BLVRA, BNIP2, BNIP3, BNIP3L, BOD1, BOD1L1, BOLA1, BPNT2, BRI3, BRK1, BSG, BTF3L4, BTG1, BTG3, BUB3, BUD31, BZW1, C11orf58, C11orf68, C12orf57, C12orf75, C1GALT1, C1GALT1C1, C1QTNF1, C1R, C1S, C1orf122, C5orf24, C8orf82, C9orf72, CAAP1, CACYBP, CALCOCO2, CALM1, CALM2, CALR, CALU, CAMLG, CAMTA1, CAMTA2, CANX, CAPN2, CAPN7, CARHSP1, CARS1, CAVIN1, CAVIN3, CBX7, CBY1, CCBE1, CCDC107, CCDC149, CCDC167, CCDC174, CCDC47, CCDC66, CCDC80, CCDC90B, CCDC91, CCK, CCL2, CCN2, CCNB1IP1, CCND1, CCNDBP1, CCNG1, CCNG2, CCNH, CCNI, CCNL1, CCPG1, CCR10, CCSER2, CCT8, CD163L1, CD320, CD34, CD44, CD59, CD81, CD9, CD99, CDC37L1, CDC42EP2, CDC6, CDK13, CDK2AP2, CDK5RAP2, CDK5RAP3, CDKN1B, CDR2, CDV3, CEBPD, CEBPG, CEBPZ, CEMIP, CEP350, CEP57, CEP95, CETN2, CFAP36, CFDP1, CFH, CFL1, CHCHD10, CHCHD2, CHCHD5, CHD4, CHD9, CHMP2A, CHMP4A, CHMP4B, CHMP5, CHPF, CIAO2B, CIB1, CIRBP, CISD2, CKAP4, CKS1B, CKS2, CLCC1, CLDN1, CLDN11, CLINT1, CLIP1, CLIP4, CLPTM1L, CLTB, CLTC, CLU, CMKLR2, CMPK1, CMSS1, CNIH4, CNN3, CNOT2, CNOT3, CNPY3, COA1, COL1A2, COL5A2, COL6A1, COL6A2, COL6A3, COL8A1, COLEC12, COPA, COPB1, COPB2, COPE, COPG1, COPRS, COPS2, COPZ1, COTL1, COX4I1, COX6C, COX7A2, COX7A2L, COXFA4, COXFA4L2, COXFA4L3, CPQ, CPXM2, CRABP2, CREB3, CRELD1, CRELD2, CRIP1, CRYAB, CSDE1, CSGALNACT2, CSNK2A1, CSNK2A2, CSNK2B, CST3, CTBP2, CTBS, CTHRC1, CTNNA1, CTNNB1, CTSB, CTSD, CTSF, CTSK, CTSL, CUL4B, CUTA, CXCL2, CYB561, CYB5A, CYBRD1, CYCS, CYLD, CYP1A1, CYP1A2, CYP1B1, CYP20A1, CYTL1, DAB2, DAD1, DAP, DAP3, DARS1, DBI, DCN, DDIT3, DDOST, DDR2, DDX18, DDX21, DDX42, DDX50, DEF8, DEK, DERL1, DERL2, DERL3, DESI1, DGUOK, DHDDS, DHPS, DHX29, DIO2, DIS3, DKK3, DNAJA1, DNAJB11, DNAJB2, DNAJB9, DNAJC1, DNAJC10, DNAJC12, DNAJC19, DNAJC2, DNAJC21, DNAJC25, DNAJC3, DNAJC8, DNER, DORIP1, DPH3, DPH7, DPP7, DRC10, DRC8, DTWD1, DUSP1, DUSP12, DXO, DYM, DYNLT3, DYRK4, EAF2, EAPP, EBAG9, ECHDC1, ECI1, ECM1, ECPAS, ECRG4, EDEM1, EDEM2, EDEM3, EDF1, EEF1A1, EEF1B2, EEF1D, EEF2, EGR1, EIF1, EIF1AY, EIF1B, EIF2A, EIF2AK1, EIF2AK3, EIF2S2, EIF2S3, EIF3A, EIF3G, EIF3H, EIF3J, EIF3K, EIF3M, EIF4B, EIF4EBP1, EIF5A, ELK3, ELMOD2, ELP2, EMC2, EMC9, EML2, EMP1, EMP2, ENG, ENO1, ENY2, EPB41, EPHX1, EPRS1, ERGIC2, ERH, ERICH2, ERLEC1, ERN1, ERO1A, ERO1B, ERP44, ESCO1, ETF1, EXOSC1, EXOSC8, F2R, F3, FAM114A1, FAM114A2, FAM177A1, FAM20C, FAM76B, FASTK, FAU, FBXL6, FBXO4, FEN1, FGF2, FGFR1, FGGY, FHL1, FHL2, FIBIN, FICD, FIS1, FKBP11, FKBP14, FKBP1A, FKBP2, FLRT2, FMOD, FN1, FNBP4, FNDC3B, FOS, FOSB, FOSL1, FRG1, FSTL1, FSTL3, FTL, FTSJ1, FXYD1, FXYD5, FYRD1, FYTTD1, G3BP2, G6PD, GABARAPL1, GADD45A, GADD45B, GADD45G, GALK2, GAPDH, GAS1, GBP1, GCLM, GCSH, GDF15, GDI2, GFPT1, GGT5, GHITM, GLA, GLOD4, GLS, GLT8D1, GLT8D2, GLUL, GMPPA, GMPPB, GMPS, GNG11, GNG5, GNL3, GOLGA2, GOLGA3, GOLGA4, GOLGA5, GOLGB1, GOLPH3L, GOLT1B, GON7, GORASP2, GOSR1, GOSR2, GOT1, GPANK1, GPBP1, GPC1, GPR108, GPX8, GRN, GRP, GRPEL1, GSDME, GSN, GSTM3, GTF2F1, GTPBP2, GUCA1A, GUK1, GXYLT2, H1-0, H1-10, H2AJ, H2AZ1, H2BC15, H3-3A, HAGH, HAX1, HDLBP, HEG1, HERPUD1, HES1, HEXB, HGF, HID1, HIKESHI, HLA-B, HLA-C, HM13, HMGA1, HMGB1, HMGB2, HMGN1, HNRNPA2B1, HNRNPC, HNRNPD, HNRNPDL, HNRNPR, HNRNPU, HPCAL1, HSBP1, HSCB, HSD17B4, HSD17B7, HSP90AA1, HSP90B1, HSPA13, HSPA1A, HSPA1B, HSPA5, HSPA8, HSPA9, HSPB1, HSPD1, HSPH1, HTRA1, HYI, HYOU1, IARS1, IBTK, ID1, ID2, ID3, IER2, IER3, IER3IP1, IFI27, IFI6, IFITM1, IFITM2, IFITM3, IFNAR1, IFNGR1, IGFBP2, IGFBP4, IGFBP6, IK, IKBIP, IL32, ILF2, INSIG2, INSR, IPO5, IPO7, IRF2BPL, IRS2, ISCU, ISG20, ISOC2, ITCH, ITGA1, ITGB1BP1, ITGB5, ITGBL1, ITPRID2, IVNS1ABP, JMY, JOSD2, JTB, JUN, JUNB, KCNE4, KCNS3, KCTD12, KCTD14, KDELR1, KDELR2, KDSR, KERA, KHDRBS1, KIZ, KLF10, KLF4, KLF6, KLHDC2, KLHL5, KPNB1, KRABD5, KRCC1, KRIT1, KRT10, KRT7, KRTCAP2, LACTB2, LAMA4, LAMB2, LAMB3, LAMP1, LAPTM4A, LARP1B, LARP6, LARS1, LDHA, LDHB, LETMD1, LGALS1, LHFPL6, LIF, LIMA1, LMAN1, LMAN2, LMNA, LMO4, LNPEP, LNPK, LONP1, LRIF1, LRP1, LRPAP1, LRRC49, LRRC59, LRRFIP2, LSAMP, LSM8, LTAP1, LTN1, LUM, LURAP1L, LY6E, LYSMD3, LZTFL1, MACO1, MAF1, MAFB, MAFF, MAGEH1, MAGOH, MAGOHB, MAGT1, MAN1A2, MANF, MAP1B, MAP1LC3B, MAP2K1, MAP2K2, MAP2K3, MAP4, MAPRE1, MARCKSL1, MAT2A, MAX, MBD4, MBNL1, MBNL2, MBP, MBTPS1, MCEE, MCFD2, MCTS1, MCUR1, MDM4, MEA1, MED10, MED19, MED6, MED8, MEI1, MESD, METRNL, MFGE8, MFSD1, MGARP, MGAT1, MGAT2, MGP, MIA2, MIA3, MIDN, MIS12, MIS18BP1, MLEC, MLH1, MMP1, MMP10, MMP12, MMP3, MMUT, MOGS, MON1B, MON2, MORF4L2, MPC1, MPHOSPH10, MPHOSPH8, MPV17L2, MRGPRF, MRPL2, MRPL3, MRPL49, MRPL54, MRPL57, MRPS12, MRPS2, MRPS21, MRPS33, MRPS6, MSANTD4, MSI2, MSN, MSTO1, MT-ATP6, MT-CYB, MT-ND1, MT-ND2, MT-ND4L, MT1E, MT1G, MT1M, MT1X, MT2A, MTDH, MTFP1, MTFR1, MTHFD1L, MTHFD2, MTHFD2L, MTRFR, MTUS1, MTX2, MXD1, MXRA7, MYC, MYDGF, MYG1, MYO1D, MYOC, MZT1, N4BP2, N4BP2L2, NAA35, NACA, NADK2, NAMPT, NANOS1, NANS, NAP1L1, NAPA, NAPG, NARS1, NAV1, NBEAL1, NBL1, NBN, NBR1, NCCRP1, NCK1, NCOA3, NDUFA1, NDUFA11, NDUFAB1, NDUFAF2, NDUFAF3, NDUFAF8, NDUFB4, NDUFB9, NDUFV3, NEBL, NELFE, NFE2L1, NFIL3, NFIX, NFKBIA, NFKBIL1, NFXL1, NHERF2, NIBAN1, NICOL1, NKAP, NKTR, NMB, NNMT, NOL7, NOL8, NOLC1, NOP53, NOP56, NOP58, NPC2, NPTX1, NQO1, NR1D1, NR4A1, NRBF2, NSD3, NSMCE3, NSUN3, NT5C2, NT5E, NTAN1, NTF3, NUB1, NUBP2, NUCB1, NUCB2, NUCKS1, NUCLEOLIN, NUDCD2, NUDT21, NUMB, NUPR1, NUS1, NXT1, OARD1, OCIAD1, ODR4, OPTN, ORC3, ORMDL1, OS9, OSBP, OSBPL2, OST4, OSTC, P4HB, PABPC1, PAIP2, PAK2, PAM, PAMR1, PAPOLA, PAPSS2, PARL, PARM1, PARP2, PARVB, PAWR, PCBP1, PCK2, PCNP, PCOLCE, PCOLCE2, PCYT1A, PDCD4, PDGFRA, PDGFRB, PDGFRL, PDIA3, PDIA4, PDIA6, PDK4, PDXK, PEBP1, PEF1, PELO, PEPD, PFDN2, PFKFB3, PGLS, PGM1, PGM2L1, PGM3, PGRMC1, PGRMC2, PHACTR2, PHB1, PHC2, PHF1, PHF20L1, PHF3, PHGDH, PHLDA1, PHLDA2, PHPT1, PIBF1, PID1, PIERCE1, PIGP, PIGT, PIH1D1, PIM1, PIM3, PIP4P2, PITPNA, PITPNB, PJA2, PKM, PLAC9, PLAT, PLCD3, PLIN2, PLIN3, PLOD2, PLPP5, PLS3, PLSCR4, PMM2, PMP22, PNP, PNPLA8, PNRC1, POLE4, POLR2I, POLR2K, POLR2L, POLR3D, POP7, POU2AF2, POU2F2, PPIA, PPIB, PPIC, PPIF, PPIL3, PPIL4, PPIP5K2, PPM1K, PPP1CC, PPP1R14B, PPP4R2, PPT1, PRDX1, PRDX5, PRDX6, PREB, PRELID3B, PRELP, PREPL, PRKRA, PRMT1, PRNP, PRPF6, PRPSAP2, PRRC1, PRRX1, PRSS23, PSAP, PSAT1, PSENEN, PSMA3, PSMA5, PSMB1, PSMB2, PSMC5, PSMD13, PSMD4, PSMD5, PSMD7, PSME1, PSME2, PSMF1, PTGDS, PTGES, PTGES3, PTGR1, PTGS2, PTMS, PTRH2, PTX3, PUS7L, PXDC1, PYCR1, QPCT, RAB18, RAB1A, RAB21, RAB2A, RAB5A, RAB6A, RAB8B, RABAC1, RABGGTB, RABL3, RACK1, RAD9A, RALA, RANBP2, RAPH1, RARRES1, RASSF1, RBBP4, RBCK1, RBM26, RBM3, RBM39, RBM42, RBMX2, RCN1, RCN3, RDH10, RECQL, RER1, REV3L, RFLNB, RFNG, RGCC, RHEB, RHOB, RHOBTB3, RHOQ, RIN2, RINT1, RIOK2, RIOK3, RIPK2, RNASEH1, RND3, RNF113A, RNF114, RNF13, RNF181, RNF187, RNF4, RNF5, RNH1, ROMO1, RPA2, RPAIN, RPL10, RPL18, RPL22, RPL23A, RPL3, RPL30, RPL35, RPL36AL, RPL37A, RPL38, RPL4, RPL41, RPL7, RPL8, RPN1, RPN2, RPS13, RPS15, RPS15A, RPS17, RPS2, RPS20, RPS3, RPS5, RPS8, RRAS, RRBP1, RRM2B, RSL1D1, RSL24D1, RTN3, RTRAF, RUSF1, RWDD1, RWDD2A, S100A10, S100A11, S100A13, S100A4, S100A6, S1PR3, SAA1, SAA2, SAMD4B, SAR1A, SAR1B, SARAF, SAT2, SBDS, SCAF11, SCAMP2, SCAND1, SCFD1, SCOC, SDAD1, SDC2, SDC4, SDCBP2, SDE2, SDF2L1, SDF4, SEC11A, SEC11C, SEC13, SEC16A, SEC22B, SEC23B, SEC23IP, SEC24A, SEC24D, SEC31A, SEC61A1, SEC61B, SEC61G, SEC62, SEC63, SECTM1, SEL1L, SELENOF, SELENOI, SELENOK, SELENOM, SELENOP, SELENOS, SELENOW, SEM1, SEMA5A, SEPHS2, SERF2, SERINC1, SERP1, SERPINB8, SERPINE1, SERPINE2, SERPINF1, SERPING1, SERPINH1, SERTAD1, SESN2, SETD3, SETD5, SETX, SF1, SF3B1, SF3B2, SF3B5, SF3B6, SFPQ, SGK1, SGK3, SH3BGR, SH3BGRL3, SH3GLB1, SH3PXD2A, SHC1, SHMT2, SIL1, SLC11A2, SLC17A9, SLC20A1, SLC25A3, SLC25A37, SLC25A46, SLC25A5, SLC2A1, SLC30A7, SLC31A1, SLC33A1, SLC35B1, SLC35G2, SLC38A1, SLC39A7, SLC3A2, SLC50A1, SLC52A2, SLC5A3, SLFN5, SMAP1, SMDT1, SMIM14, SMIM19, SMIM26, SMIM3, SMIM7, SND1, SNRNP27, SNRNP40, SNRPA1, SNRPF, SNRPG, SNU13, SNX17, SNX3, SNX9, SOD1, SOD3, SORBS3, SOX4, SPARCL1, SPCS1, SPCS2, SPCS3, SPHK1, SPOCK1, SPTSSA, SPTY2D1, SQOR, SQSTM1, SRBD1, SREK1, SRM, SRP19, SRP54, SRP68, SRP72, SRPRA, SRPRB, SRRM1, SRRM2, SRSF2, SRSF4, SRSF5, SRSF7, SRSF9, SSR1, SSR2, SSR3, SSR4, ST13, STAG1, STC2, STEAP4, STK17A, STMN1, STOM, STRAP, STT3A, STT3B, STX4, STX5, SUCO, SUGCT, SUMO2, SUMO3, SUN2, SUPT5H, SURF4, SVIL, SWAP70, SWI5, SYF2, SYNE1, SYVN1, TAF10, TAF12, TAF1D, TAGLN2, TARS1, TASOR2, TATDN1, TAX1BP1, TBC1D15, TBC1D23, TBCA, TBL2, TBX2, TCEA1, TCEAL3, TCEAL9, TCF25, TCF4, TERF2IP, TES, TEX30, TFG, TFPI, TGDS, TGFB1, TGFBI, TGFBR2, TGFBR3, TGIF1, TGOLN2, TGS1, THAP5, THAP7, THBS1, THBS2, THBS4, THUMPD1, THUMPD3, TIMM17A, TIMM17B, TIMM9, TIMMDC1, TIMP1, TIMP2, TIMP3, TIPRL, TKT, TLCD1, TLE5, TLN1, TM4SF1, TM9SF2, TM9SF3, TMBIM6, TMCO1, TMED10, TMED2, TMED5, TMED7, TMED9, TMEM123, TMEM128, TMEM134, TMEM14B, TMEM167A, TMEM170A, TMEM204, TMEM205, TMEM208, TMEM214, TMEM225B, TMEM243, TMEM255B, TMEM258, TMEM263, TMEM39A, TMEM41B, TMEM43, TMEM45A, TMEM47, TMEM50B, TMEM87A, TMF1, TMSB4X, TMT1A, TMX2, TNFAIP2, TNFAIP6, TNFRSF11B, TNFRSF12A, TNFRSF1A, TNIP1, TNKS2, TNRC6B, TOB1, TOM1L1, TOMM20, TOX4, TPBG, TPI1, TPM1, TPM4, TPRG1L, TPT1, TRABD, TRADD, TRAM1, TRAPPC2B, TRAPPC4, TRAPPC6A, TRAPPC6B, TRIB3, TRIM22, TRIM25, TRIM27, TRIM5, TRIP10, TRIP11, TRMT11, TRMT112, TRNT1, TSC22D1, TSLIG1, TSPAN31, TSPO, TSPYL2, TTC3, TUBA1A, TUBA1B, TUBA1C, TUBB2A, TUBB4B, TUBE1, TULP3, TUT4, TVP23B, TVP23C, TWIST1, TXLNA, TXN, TXNDC15, TXNDC17, TXNDC9, TXNL1, UAP1, UBA5, UBA52, UBAC2, UBB, UBE2B, UBE2D3, UBE2E3, UBE2J1, UBE2M, UBE2Z, UBE4A, UBL3, UBN2, UBXN1, UBXN4, UCHL1, UCHL5, UFC1, UFL1, UFM1, UFSP2, UGGT1, UNC50, UNC5B, USE1, USO1, USP1, USP14, USP16, USP47, VAMP2, VAMP4, VCP, VEGFB, VEPH1, VIM, VMO1, VOPP1, VPS28, VPS35, VPS37A, VSIR, WAC, WARS1, WASHC3, WBP1L, WDR41, WDR45, WFS1, WHR1, WIPI1, WNT5A, WTAP, WWTR1, XBP1, XPOT, XRN1, YARS1, YBX1, YBX3, YDJC, YIPF2, YIPF3, YIPF4, YIPF5, YIPF6, YJU2B, YKT6, YME1L1, YTHDC1, YWHAH, YWHAQ, ZBTB21, ZC3H15, ZC3H7A, ZCCHC7, ZDBF2, ZFAND1, ZFAND2A, ZFAND5, ZFHX3, ZFHX4, ZFP36, ZFP36L1, ZFPL1, ZHX2, ZKSCAN1, ZNF226, ZNF331, ZNF451, ZNF493, ZNF593, ZNF622, ZNF667, ZNF770, ZNF791, ZNG1A, ZNHIT1, ZNHIT3, ZNRD2, ZRANB2, ZW10

Column: iovs-66-13-11_s010.xlsx-Sheet1-Marker_genes_for_each_cluster_of_human_corneal_endothelial_cells_in_scRNA-seq_data
Genes (149): ACAT2, AKAP12, AKR1C1, AKR1C2, ANGPTL7, APOD, ARL14, ATAD2, ATF4, BDKRB2, BIRC3, C11orf96, C2CD4B, CA12, CALM2, CCK, CCL2, CCL7, CCND1, CD83, CDC6, CEBPD, CEMIP, CENPW, CHI3L1, CKS1B, CLSPN, COL12A1, COL1A2, CSF3, CXADR, CXCL1, CXCL2, CXCL3, CXCL8, CYP1B1, DDIT3, DDX21, DEK, DHFR, DNAJB1, DNMT1, DPYSL3, DUSP1, DUT, E2F1, EFNA1, FABP3, FADS2, FDPS, FGF2, FRMD6, G0S2, GADD45A, GADD45B, GINS2, GLUL, GMNN, GTF2F2, H2AZ1, HELLS, HERPUD1, HMGB1, HMGB2, HSP90B1, HSPA1A, HSPA1B, HSPA5, HSPA9, HSPD1, ICAM1, ID1, ID3, IER3, IFNGR2, IGFBP2, IGFBP4, IRF1, JUN, KDR, KISS1, KLF6, LGALS1, LIF, LTB, MAP1LC3B, MCM3, MCM4, MCM5, MCM6, MCM7, MGP, MRGPRX3, MSMP, NDNF, NECAB1, NFKBIA, NINJ1, NQO1, PCLAF, PCNA, PDPN, PFDN2, PHLDA1, PLA2G4A, PLAT, PNP, PPP1R15A, PSMC3IP, PTGS2, PTX3, RANBP1, RGS5, S100A4, SCD, SDC4, SDHA, SELE, SETX, SIVA1, SLBP, SLC12A2, SLC2A1, SLC7A11, SMC4, SNCA, SOD2, SPRY1, SPRY2, STC1, STMN1, TFAP2B, TFPI2, TGFBR3, TM4SF1, TMSB4X, TNFAIP2, TNFAIP3, TSC22D1, TSPAN6, TUBA1A, TYMS, UBE2T, UHRF1, UNG, UPP1, WTAP, ZNF367, ZWINT
